Source: Rummagene, which extracts columns of genes from supplementary tables. Genes are given as human symbols even where the study used another organism, and not in the table's order.

Genes (17): DLST, SUCLG2, HMOX1, CCT4, COX4I1, PYGB, NUCB1, EPHX2, FSCN1, DHX9, HSPA4, UQCRC2, PDHA1, HSPA4L, XRCC5, LARS1, SHPK
Column: biomolecules-12-01401.nxml--Description
Caption: investigated for their presence in various lung cancer cells and their drug resistant counterparts (**Table 3**)  List of biomarkers candidates for drug resistance in lung cancer and their expression profiles in different lung cancer cells. * Highest observed in DLKP variants versus parental DLKP cellsDrug transportABCC1Lipid metabolismABCD3ALDH1B1ALDH3A2GCDHFASNACACACROTMembrane proteinsSRIANXA1CASTDIAPH1CLIP1TMUB1NEU1FSCN1Gene Ontology-drug metabolism related DE proteinsEPHX2NUCB1UQCRC2DLSTSUCLG2PDHA1COX4I1XRCC5HSPA4LARS1HSPA4LDHX9CCT4PYGBSHPK

Genes (31): ALDH3A2, FASN, ABCD3, FSCN1, SUCLG2, PDHA1, UQCRC2, PYGB, HSPA4, ABCC1, NUCB1, ACACA, TMUB1, LARS1, ANXA1, DLST, COX4I1, DIAPH1, NEU1, CAST, DHX9, CCT4, CROT, SHPK, GCDH, XRCC5, EPHX2, HSPA4L, CLIP1, SRI, ALDH1B1
Column: biomolecules-12-01401.nxml--Biological_Molecular_Assignment

Paper: PMC9599763
